Paper: PMC8562996
Source: Rummagene, which extracts columns of genes from supplementary tables. Genes are given as human symbols even where the study used another organism, and not in the table's order.

Column: elife-70554-supp6.csv--gene
Caption: non-Tfh antigen-experienced CD4+ T cells from human inguinal lymph nodes (Hill et al., 2019; **Source data 2**)  Lymph node germinal centre Tfh gene signature
Genes (944): STK39 MS4A6A IL5RA N4BP2L1 PRR7 PLAUR DPP4 LTB FBXO27 WDR11 TRIB1 ZNF652 GPR171 RNF19A NRIP3 RNF121 ANKS1B CBLB ASCL2 C1orf115 AK5 LHFPL6 FAAH2 CR2 SLC4A10 HRH2 BACE1 PGLYRP2 LAIR2 SNAI1 KIAA1671 KALRN RFC5 SNAI3 NELL2 SLC16A10 PTPN11 USP12 TOX2 ROBO3 ERMP1 NR1D2 ADAMTSL5 GPR35 BCAS3 COTL1 DIAPH3 RASA3 ARHGAP5 RFLNB P2RX5 ANXA2 IER3 BCL9L CYP27B1 RHOC EMP1 RNASE6 PIP4K2A CALHM6 PLCB3 LGMN PROSER2 PCSK5 PDE3B JAML PLP2 FZD3 TMSB10 NAB1 HDIP1 GPR157 CXCL16 TCF4 SGO2 NSF TGFB1 PLCE1 CACNA1I WDFY2 ITGAL DIRAS3 RAB27A HPGDS TMOD2 KLF3 TPM2 NINJ2 SLC7A10 LIMA1 ATOSB MIS18BP1 PVALB HACD1 EGR1 KRT86 HES1 NOG IKZF3 INPP5F CNIH1 ZMIZ1 DOK5 IGSF3 CTSH ITGA5 SNAP47 SH2D2A TMEM220 EVI5 LIN9 DDAH2 LFNG PPP3CA EMILIN2 ITGA6 CRACDL RNF157 IL21 STMN3 GLIPR2 IL15RA SMPD3 SPOPL CLDN1 CD27 CDK14 ZBTB16 ATP6V1C2 TESMIN TNXB VSIG1 PSTPIP2 CASP9 RGS13 HOMER1 SECTM1 C11orf96 ACSS2 NR3C1 SAMHD1 PIK3R3 IRGM GTF2IRD1 SPMIP7 C4orf36 PLEKHA2 CSMD2 ARHGAP32 LEF1 MAN1C1 TPT1 SBK1 CCND2 S1PR1 SLC43A3 IFNAR2 SLC46A3 KLF2 GADD45B PI16 ATG9B CFD UCHL1 TBK1 GNAQ NLRP3 CHD7 TP53INP1 PLAC8 KCNQ1 LITAF CA8 CPLX1 SYNJ2 TNFSF13B PCED1B PHTF2 IL23R ECHDC3 PARD3 GABBR1 LDLR SOAT2 MGAT4A HNRNPLL MCTP2 TSPAN15 RAB11FIP1 CDKN2A ADAM20 ARL4C CLEC7A MYC CCR7 CEP128 SLC1A2 HEY1 TFAP4 BBLN GLCCI1 AHI1 FMN1 ZBP1 PAG1 FAM43A ANK3 CNTLN CDKN1C IFNGR2 CDKN3 PTPRN2 RIPOR2 ZG16B FCGRT SGCE FN1 ZNF165 RAP1GAP2 CTLA4 TLR3 HERC5 PRKD3 MAGED4 XXYLT1 TET2 PIK3R1 SLC25A46 SMIM3 CAV1 LONRF2 DGKD SH2D1A RFPL2 RAB34 SLC25A30 ITGAV YPEL2 IFI27 FOSL1 RFX8 VIPR1 PTPRO GPR183 EPSTI1 BEST1 SPATS2L HYLS1 YES1 ZNF827 CPM STK38 DECR2 SMIM35 CENPF CCL20 ANKEF1 AURKB BMF SPDYA RAB37 GRAMD2B CLOCK TUBB2A FIG4 BATF POU2AF1 MME NFIA LIPC PLB1 GNG4 RNF144A SPMIP8 GPD1L PDE11A CCDC28A TXNIP IL23A NBEAL2 KCNK15 FAM153A MYO5A RAB29 TRPC1 AHNAK DUSP4 MCTP1 BFSP2 PTTG1 CALM3 INSR STRC TPP1 TNFRSF18 IGFBP3 CCND1 TMEM53 CCNE2 TMEM63A MYO16 IRAG2 GDPD5 ZDHHC14 DNAH3 PEG10 GPAT3 SLC12A7 BIRC3 PDE7B SYTL1 MYL6B BHLHE40 STAM ST14 VAV3 ABCA1 ECI1 SVIL MAN1A1 GFOD1 SLC26A11 TNFRSF13C GPR160 CITED4 CA6 PPM1M NTRK3 PLXNA4 LDLRAP1 GSTM3 C3orf52 SCML1 SMPDL3A DRAXIN ARMCX6 NEK2 CD96 SGF29 KCNK5 CSGALNACT1 TGFA SOX8 ADHFE1 CCR6 DPYSL2 C14orf132 WDR17 FAIM2 ZNF532 CTDSPL ETFBKMT TAMALIN MAP3K4 HSD17B14 ZEB2 TAFA2 RBFOX2 CCDC81 EPHA1 TMBIM1 CXXC5 PAK3 QTMAN SPECC1 FAM169A FOS NCALD ARMH1 SH2D3A MAF GCNT2 FAM111B ST6GALNAC1 TOX NKD1 ALDH16A1 SNTB1 ERN1 PFKFB2 EPPK1 CELA1 WWC2 TEAD1 ABLIM1 FKBP11 MAGED4B CD80 KIAA0319L LMO7 B3GNT5 KCNH2 ABCC6 FCRL6 CD9 DLL1 SATB1 RASSF6 KLF11 DNMBP CPNE8 CASD1 PTP4A3 ADAM8 PHYH HTRA1 LGALS9B INPP1 ZNF385A PYHIN1 SMCO4 ACVR1C CASP10 SOCS2 GIMAP1 MND1 KLRB1 CDC14A RTKN2 ANKRD35 THADA GSTP1 DOK2 DIRAS2 SLAMF1 RRAGD NSG1 CTU2 MAGEH1 ELAPOR1 PLS3 EGR3 HSPA2 TJP2 IQSEC1 LGALS9C SDR42E2 MGST2 EVA1C MTFP1 EVC2 RIPOR1 TLE1 GNA15 PER3 TIAM2 ZNF516 UPP1 CARHSP1 ARAP2 TRADD ARHGAP18 COL6A1 DPY19L3 SYTL2 SEMA4A ADGRL1 CEACAM1 SOD2 RUNX3 SMIM14 PGCKA1 USP44 OSM ST6GALNAC3 SGPP2 ST8SIA1 DPYSL4 CD109 CERK DHRS3 TGFBI CORO1B VSIG10 RASD1 LZTS3 EML5 MAPKAPK3 ALDH5A1 KCNA2 TIFA TSC22D1 CNKSR3 CRIP2 FGFR1 SERPINA1 TSHB EXPH5 TSPAN5 MAP3K13 SERP2 LIMS2 ANXA1 DGKG GOLGA7B SULT1B1 SRGAP3 HLA-DMA ADGRE1 APOL3 STARD10 PRKX FRMD4A APOBEC3B PERP TXK ATP8B2 SKI ITGA1 NDFIP2 TRPS1 EOMES LIMCH1 E2F7 MYO1C SBF2 PRKN TBCD GPC3 TAFA1 LRP8 COBLL1 ELK3 ATF5 LARGE1 PRKCA NDRG2 CENPI LGALS1 TRPM2 PARP8 PLEKHA1 TCEAL2 TTC39C ALDH7A1 MTUS1 LMO4 APOBR MAL SLFN5 NBPF15 CYP7B1 VASN AMPD2 SCML4 LAMA3 TIMD4 ADNP2 CDK6 SPART CAPN2 DCBLD1 KCNA3 SCGB3A1 SERTAD4 GPR137B REC8 RASSF3 MYLIP TMEM45B BEX3 TOP2A DTHD1 PHF6 CLNK ATP8A1 AFF2 CISH CHI3L2 DVL1 SLC48A1 PLCL1 RARA POMT1 ADGRE5 IGFBP4 SPON1 ZNF578 GPR155 MYO6 CD55 KIF18A VIM DRC2 TMEM64 TBC1D16 AGFG1 PLSCR1 IFTAP FER SLC9A9 S1PR4 GDAP1 PWWP2B EGLN3 NEXMIF RDH10 NRP1 TPD52L1 ETV7 TBC1D4 SYDE2 RORA PRMT2IP MRC1 MUC19 SLC41A2 HBEGF THEM4 NOSIP ABCG2 ORAI2 CEP68 PHEX SMAD1 AP3M2 C1orf198 ARID3B RPL39L JAM3 IL4R KAT6B SMAD7 SLCO3A1 PEAK1 NCOA7 CIBAR1 RTL5 CFH NCKAP1 CTSL FXYD7 CYB561 ERCC6 NT5DC3 RNF125 EPHA4 PLCL2 GSTM2 PMEPA1 CKAP2L PLEKHG4 IL2RA FCER1G GEM ATP9A AAK1 TYRO3 IRS2 PLCB1 DUSP6 BCL6 GUCY1B1 RGS16 MAFF SC5D SLC11A2 CR1 CRTAM ZDHHC21 MELK NLGN2 GLUL IL11RA ZNRF1 RMI2 WSB2 CFAP68 GRAMD4 SMS SLC29A1 FLT3LG HPCAL4 AQP3 NPAS2 KDF1 BCAT1 LIMS1 ATG16L2 PARP15 ZNF580 PDCD1 CYBRD1 MATN2 FRAT2 TRIM2 SLC8B1 ERAP2 TUFT1 STX11 PTPN14 CACNB3 EFCAB13 SUGCT CNIH3 SIPA1L2 IL15 FKBP5 FABP5 HMGB3 NMB SEMA5A SLC39A8 SLC5A5 FAM135B PLEKHB1 AZIN2 NECTIN3 CD79A KCNK1 GPRASP1 PHF21A STAC PLEKHG1 ZC3HAV1 APBA2 TCEA3 COL4A3 ITM2A TNFRSF10D CDKL2 KSR2 HK2 S100A6 RBMS1 AKT3 CTTN CHGB IL7R PXN CD300A ASB2 NBL1 EDA PIK3R5 TNR P3H2 NR3C2 CD8B2 MXD4 LRP12 ITGB8 BAZ2B CDC50B MEGF6 CNN3 SYNGR1 CDKN2D SLAMF6 PLLP MEAF6 NEK10 GPR132 SORBS3 FOSL2 AXIN2 CENPE VPS9D1 CDC42BPB LST1 MAP3K8 PTGER2 ZFYVE28 WDR64 ICA1 CDC42EP3 NHSL2 RCAN3 GALNT1 SLC25A13 MAP7 MYADM SGMS2 MARCHF9 EBI3 GAB3 VIPR2 SPAG1 S100A10 CDKL5 STING1 IER2 MLLT11 SYTL3 CCDC184 SYNM TRIM32 KDM5B PTPN13 TSPAN12 VNN2 ST3GAL1 PARPBP PLEC HEYL SCCPDH FTCDNL1 TRABD2A TNFAIP3 RCN3 CRIM1 BTLA CCN6 LPL GPR150 LIMS3 TRIM46 SFXN1 PLEKHG3 ILDR2 ALOX5 DLGAP5 GLIPR1 MYO1G TANC2 STX1A IL4I1 ACTG2 PTPRJ PCNX1 TSPAN18 CCDC159 IGFL2 ARRB2 PDLIM1 GCSAM PON2 MATK EPB41L2 CD83 NIN RNF130 IL4 SLFN11 BMP2K HELLS CORO1C BLM MAPK6 VCL FGF9 KANK1 YWHAH VPS37B GPR161 SPEF2 CHN2 MYO1E B3GNT2 RCAN1 GRIP1 PDE4B B3GAT1 INPP4A TAF4B AIF1 CAB39L HSF4 HEXIM1 SIGLEC10 TIGIT CXCL13 CD48 ISM1 MYBL1 CAMK4 WNT10B GALNT6 GPR65 HELB RAB30 ACE SARDH OSGIN2 ARHGEF11 NEFL NUCB2 PDGFA FNBP1L ZNF280B AGPAT4 ACTA2 NIPAL2 SGTB APBB1 GK TMCC2 RASGRP2 LRATD2 CDYL2 MEX3C KIF5C CCDC112 MYO7A STARD4 SEMA4C SCG5 IL6R SELPLG ZNF276 KPNA2 TLE2 TNFRSF12A MAST4 CD200 A2M GSAP WNT7A FLNA UBE2E3 HYDIN EMP3 SYNE3 SERPINE2 PDZD4 APBB2 CPQ ID3 PRRG4 ZBED3 HKDC1 NEK3 NUSAP1 ANKRD13D ERLIN1 ASAP1 CEP55 SLC25A4 CORO7 PPM1N STAMBPL1 RASGRP1 PHACTR2 ARRDC2 PATJ NEBL CALY SLC16A14 CCDC50 CENPV ZNF33B EIF4G3 PTHLH ADAM23

Column: elife-70554-supp8.csv--Unnamed_0
Caption: d7 vaccination genes
Genes (422): IL32 SBDS ADSL CCL5 ANKRD39 POLR1C SGK1 ARRB1 SSNA1 SPTY2D1 RNF2 ATP5F1E GYPC MDH2 PSME2 GMFG FASTKD2 ZNF438 DYNLT3 ZFP36L2 BST2 TRAPPC6A TRAPPC1 CASP4 INTS6 CTNNAL1 MRPS34 ARPC1B RNF167 NBPF14 DMTN ATP6V0A4 PLIN2 TMEM256 CCDC69 TMCC3 WHRN C1orf122 FIS1 DUSP5 TMSB10 PSMB8 SLC25A35 FKBP1A THAP11 ATP5PF HIGD2A ELOB EIF4E2 DNAJC15 CACYBP LAP3 CDKN1A METRNL COPS9 APOBEC3C CD6 UBE2H TMEM160 CMTM7 YPEL3 DGCR6L TWF2 TSC22D3 CHCHD5 GALM PHLDA2 DNAJB9 LAGE3 UQCRH GAS7 H1-2 PHLDB1 CXCR4 TSPYL1 TACC3 POLR2K PAK1IP1 ZFP36 TMEM140 GATD3 PPP1CA TENT5A NDUFS6 GRPEL2 TSPAN14 CD5 OPTN PHLDA1 NDUFC2 ZCRB1 NDUFB3 DUSP1 HCFC1R1 RHOQ MAP3K6 GPSM3 TNIK OCIAD2 THAP4 ZNF506 IDS TGIF1 XBP1 HSP90B1 SEC11A NPIPB4 MARCHF2 TUT7 ADRB2 IFNGR1 MCUB PPFIBP2 TCF25 MRPL23 SELL RAB11B PRXL2C DCP2 HMGB2 SAE1 NGDN HINT2 SELENOH IFT20 PRDX2 VAMP5 CPSF6 FYB1 MFSD2A HERPUD1 TCF7 SLC2A1 COX6C PAIP2 SEPTIN6 DENND10 CFHR1 FIBP UQCRC2 CYCS MBNL2 DENND2D NEDD4L PPP1R18 MCM6 ZNF10 TRIB2 YWHAB ATP6V1A CCDC71L LONRF3 TMSB4X ZSCAN18 NINJ1 CCM2 IER5 ARPC3 NAGK NDUFB9 JAK3 LIMD2 TPD52 MTERF4 HNRNPA0 RASGEF1B PTGER4 ZBTB32 SVIP EFHC2 ARHGAP25 DNPH1 RHEB TINF2 CLK4 PFN1 ADH5 SYPL1 CASP3 YARS1 FGFR2 SET CD52 TOB1 EIF4A2 NAP1L4 FOXP1 DYNLT2B P4HA1 DSE LAPTM5 SUMO1 CYSLTR1 PLAC8 IFI16 PPP4C AIM2 MANF NABP2 RPAP2 APLP2 NOSIP HMGCS1 ZNF250 TAF10 SQSTM1 NDUFB7 DDIT3 SAFB2 TIMM13 ARL4A LMNA NDUFB10 HINT1 MSL3 TMEM273 RALY LTB PPP1R15A HIPK1 TMED9 ISG15 GCA HDDC2 TUBE1 PGLS NGRN ETHE1 APBB1IP ERF ENO2 RBBP4 LYAR SLC40A1 STAT4 MARCKSL1 ATP5F1D BCL2L11 ATP5ME SP140 HMGA1 GSTK1 SERF2 ID2 PNP TRIM8 ELMO1 EPS8 GIMAP4 SEM1 COX6B1 PHTF1 RILPL2 BCL2 ARCN1 SERPINB6 WDR47 ICOS PDCL3 MB21D2 PET100 JUN SRSF7 CDC25B ABCE1 LRAT PGGHG BMI1 RASGEF1A KLF10 PSMB3 NDUFB1 TALDO1 MRPL10 SNAPC1 CD38 NDUFA11 ANP32B BFAR RAMACL ZC3H12A MT2A SETD2 PARP1 HPGD TPPP FKBP1C DENND3 POMP TMEM223 UQCRHL ITGAE SERINC5 IFT70B RGCC NFKB2 PSME1 KLHDC3 MT1F AP2S1 TPP2 RPS24 MRPL54 TXN2 PTPN4 ATP5MJ BTN3A3 RGS1 DYNC2H1 ZBTB21 ECH1 AP2M1 SEPTIN1 YWHAE ARF5 ANKRD28 PASK JADE1 UBE2D1 OGT LBR NXT1 NOP10 PSMB9 NBPF10 SLBP ZNF365 PPP1R7 ZNF831 BLMH DDX21 PTPN22 NR1H2 EAPP NDUFA12 PPP1CC GBP2 TUBA1C CD28 LAMTOR2 SEPTIN9 METTL1 KIFC2 NIBAN1 OAT C1orf162 PSMA4 UCP2 MZT2A SELENOM PHF1 AGMAT NQO1 ABCB1 IFITM1 CRY1 DUSP8 WDR26 PCBP3 CFDP1 FCMR ARHGAP26 ARPC2 RGS10 MT1E HLA-DQB2 DDX19B CAPZB F2R SNRNP35 SCP2 H2AZ2 ZDHHC11 COX5A TNFRSF10B RAC2 FHIP2A ARHGDIB NME4 RHOT2 UBE2L6 STX3 TUBB2B EIF2A SH3KBP1 ZPR1 THOC7 ZDHHC11B NUDT4B SUSD3 DBI EVI2B NFKBIA SMIM7 N4BP1 NBPF19 SFT2D1 PALS2 UQCRQ ZNHIT1 IL18R1 IVNS1ABP ATP5PO MGST3 UQCR10 ARPC4 RSBN1 CD3D FGF22 GID8 CALR PRDX5 ASPH CD3G CNN2 CTSW NICOL1 DECR1 PDE8A FAAP20 RPL3 APOLD1

Column: elife-70554-supp8.csv--gene
Caption: d7 vaccination genes
Genes (429): ATP5F1E ECH1 NBPF19 ARHGAP25 SBDS TWF2 IFI16 SLC2A1 ADSL ARPC1B RHOT2 SAE1 TSC22D3 AP2M1 XBP1 NICOL1 CRY1 PPP1CA RHEB DENND3 LBR ANKRD39 MT1E TSPAN14 NFKB2 TMEM273 TGIF1 RASGEF1B ZNF10 DENND2D GATD3 TMSB10 EIF4A2 CTNNAL1 TRIB2 EFHC2 LYAR TMSB4X EAPP ICOS RALY TMCC3 ARF5 UQCRHL LIMD2 PARP1 UQCRC2 ABCB1 YPEL3 PPP4C LAPTM5 ZNF831 CFHR1 HMGB2 RPS24 AGMAT ARPC4 JAK3 MT-ND4L CD3G SNRNP35 CD38 EVI2B FKBP1C TMED9 RGCC NDUFB9 SH3KBP1 NGRN FHIP2A IFITM1 NCOR2 MBNL2 APOBEC3C HPGD SEPTIN1 NDUFA11 WHRN ELMO1 GSTK1 PPFIBP2 FIS1 FCMR ZCRB1 SPTY2D1 TUBB2B CHCHD5 THAP11 ATP5ME NBPF10 ATP5PF CTSW CDC25B PAK1IP1 IDS CLK4 MARCKSL1 UBE2L6 DECR1 PSMB9 NIBAN1 DYNLT3 PASK PLIN2 CDKN1A TMEM140 IER5 MRPL54 PHTF1 TIMM13 RBBP4 LONRF3 PDCL3 SUMO1 YWHAE SELENOM COX6B1 N4BP1 CFDP1 DUSP5 FOXP1 ARCN1 YARS1 CCDC69 RGS1 MZT2A DNAJC15 PRDX5 RAC2 THOC7 COX6C SP140 NDUFA12 GRPEL2 FAAP20 MCUB TMEM223 CCM2 ZDHHC11B MT1F MB21D2 PPP1R7 RNF167 RASGEF1A PSMB3 TENT5A GBP2 MT-ATP6 ZFP36L2 CYCS COPS9 TALDO1 ASPH YWHAB PHLDA1 RPL3 PPP1R18 ZBTB21 ANKRD28 LRAT PSMB8 SYPL1 ARPC2 SLC40A1 DBI HLA-DQB2 NR1H2 MTERF4 LAP3 GAS7 ITGAE KLHDC3 UCP2 SERINC5 CD28 DDX21 PSME1 TNIK MARCHF2 PLAC8 POLR1C ATP6V1A GID8 PRXL2C LAMTOR2 ETHE1 AP2S1 KLF10 TUT7 DUSP8 MT2A APOLD1 BCL2 SET MANF PHF1 NOSIP NXT1 ATP5PO ERF FASTKD2 COX5A HIGD2A NFKBIA EPS8 HMGA1 LAGE3 GCA P4HA1 SLBP FYB1 CD6 NDUFS6 ZSCAN18 HDDC2 WDR47 SEPTIN6 MT-CYB UQCR10 TMEM256 MRPL23 DNAJB9 ZNHIT1 DNPH1 SGK1 SEPTIN9 ID2 MT-ND4 PDE8A UBE2H PHLDA2 CYSLTR1 OAT THAP4 POMP TUBA1C NGDN NDUFB3 ARPC3 ATP6V0A4 PFN1 IFNGR1 SCP2 GMFG AIM2 SERF2 HINT2 NAP1L4 SELENOH DSE NINJ1 PNP FGFR2 HIPK1 PRDX2 DUSP1 ENO2 CD3D POLR2K ZNF438 MFSD2A PSMA4 IL32 PPP1CC JADE1 RAB11B GPSM3 CXCR4 DCP2 SUSD3 BFAR CD52 HERPUD1 DGCR6L CALR GYPC MT-ND5 ATP5F1D NBPF14 NUDT4B EIF2A BTN3A3 TOB1 RNF2 CCL5 TPP2 JUN PTPN22 SSNA1 CACYBP ARHGAP26 METRNL WDR26 DMTN CCDC71L BLMH OCIAD2 RGS10 ZBTB32 NME4 PSME2 H2AZ2 UBE2D1 METTL1 TCF7 SMIM7 FGF22 F2R NDUFB10 ADH5 IVNS1ABP PGLS NDUFC2 PET100 C1orf122 APLP2 LTB DDX19B TRAPPC6A ZNF250 ABCE1 HCFC1R1 TXN2 ZC3H12A SELL KIFC2 CAPZB ISG15 PGGHG CMTM7 MRPL10 HINT1 PTPN4 NEDD4L HMGCS1 SFT2D1 STX3 ARL4A OGT VAMP5 GALM NQO1 FIBP UQCRH NOP10 TMEM160 MAP3K6 NABP2 MGST3 TAF10 ZPR1 MRPS34 SAFB2 SQSTM1 FKBP1A PCBP3 BMI1 SRSF7 CNN2 PAIP2 TRAPPC1 SETD2 SVIP ARHGDIB MCM6 ELOB HSP90B1 CD5 DDIT3 EIF4E2 SNAPC1 PPP1R15A MT-ND3 INTS6 DENND10 TRIM8 RSBN1 CPSF6 IL18R1 SEC11A RHOQ ZDHHC11 GIMAP4 TSPYL1 CASP3 RPAP2 HNRNPA0 ZNF365 DYNC2H1 TCF25 OPTN MT-ND6 PHLDB1 TINF2 TUBE1 ATP5MJ UQCRQ RILPL2 SLC25A35 NDUFB7 ADRB2 TPPP APBB1IP STAT4 RAMACL ARRB1 TPD52 H1-2 DYNLT2B MDH2 NPIPB4 MT-ATP8 CASP4 MSL3 BST2 BCL2L11 NDUFB1 NAGK LMNA TACC3 ZNF506 PTGER4 TNFRSF10B IFT20 ZFP36 ANP32B SERPINB6 MT-ND2 C1orf162

Column: elife-70554-supp7.csv--Unnamed_0
Caption: cytokine and chemokine receptors such as IL7R, IL2RA, and CCR6 (Figure 4B and C, **Source data 3**)  d7 Tfh gene set
Genes (128): FOS PRKD3 RNF19A GPRASP1 PWWP2B SEMA4C MAL GLUL SPART MGAT4A PDCD1 HMGB3 RNF157 CD27 SMAD1 LIMS3 CCR6 GK SCML1 TNFAIP3 ERN1 AXIN2 PYHIN1 ISM1 CDC42EP3 IL21 TOX2 IL23A DUSP4 NAB1 NR1D2 PLCB1 EMP1 ZNF652 PLP2 CSGALNACT1 CAPN2 IRAG2 HDIP1 JAML CFH SBF2 IL7R MARCHF9 IL5RA ANXA1 PATJ SH2D1A NSG1 TUBB2A FKBP11 ASB2 SMAD7 SVIL BHLHE40 FXYD7 TIGIT CTSH CCDC28A IL2RA CORO1B FABP5 ADAM8 CTLA4 COTL1 KIF5C WNT7A UPP1 WSB2 SEMA4A NOTCH2NLA IFNGR2 MYL6B NELL2 PTPRJ NMB AMPD2 LIMS1 ARAP2 MAF WDFY2 TOP2A MYADM TBC1D4 PDE4B CD83 SLC25A4 ANXA2 TAFA1 ITM2A RGS16 ZNF165 ITGA5 TRPS1 CRIP2 CARHSP1 TXNIP PPM1M IRS2 CALM3 TAMALIN IL4I1 RARA NHSL2 SOCS2 AHNAK RAB27A AFF2 GADD45B DHRS3 BBLN CDKN2A SYTL3 TRABD2A EPSTI1 RBMS1 PLEKHA1 NUSAP1 SLC25A46 FER PAG1 HPCAL4 SFXN1 PDZD4 VIM CDC50B DPP4 MXD4

Column: elife-70554-supp7.csv--gene
Caption: cytokine and chemokine receptors such as IL7R, IL2RA, and CCR6 (Figure 4B and C, **Source data 3**)  d7 Tfh gene set
Genes (127): TBC1D4 MGAT4A ISM1 NUSAP1 PLCB1 PATJ EMP1 CCDC28A SH2D1A BHLHE40 NHSL2 PYHIN1 IRAG2 JAML GK TUBB2A IL23A CARHSP1 TRABD2A CSGALNACT1 CDKN2A SVIL SYTL3 DUSP4 PDCD1 RBMS1 TOP2A CTSH MARCHF9 PTPRJ IL7R PDZD4 RNF19A SEMA4C CAPN2 TXNIP SFXN1 ADAM8 ANXA2 RNF157 FABP5 COTL1 ITM2A SMAD7 ITGA5 TNFAIP3 IL2RA TOX2 CD83 ASB2 SBF2 ANXA1 NR1D2 SOCS2 RARA WNT7A HPCAL4 ZNF652 FER MYL6B PAG1 EPSTI1 GPRASP1 AFF2 CDC42EP3 LIMS1 NAB1 DPP4 MAF SEMA4A TAFA1 WDFY2 SLC25A4 AXIN2 NSG1 RGS16 NELL2 IL21 PLP2 CDC50B SLC25A46 UPP1 LIMS3 CORO1B BBLN MXD4 MAL SPART CCR6 NMB RAB27A IL5RA TRPS1 PDE4B FXYD7 IFNGR2 MYADM CFH PWWP2B GLUL CD27 GADD45B ARAP2 ERN1 SCML1 KIF5C PPM1M ZNF165 TAMALIN WSB2 CALM3 DHRS3 AHNAK FKBP11 TIGIT FOS IRS2 HMGB3 PLEKHA1 CTLA4 AMPD2 IL4I1 SMAD1 CRIP2 PRKD3 HDIP1 VIM

Column: elife-70554-supp9.csv--Unnamed_0
Caption: donors from both cohorts, only 170 (40%) were part of the younger d7 signature (**Source data 5**)  Ageing d7 cTfh vs. d0 gene list
Genes (334): TOB1 KLHL5 GSTK1 PCED1A SEC23A FHIT ARPC1B UQCRC2 XBP1 DECR1 RHOF KIF5C RASD1 CXCR5 TIGIT IVNS1ABP TBC1D32 GLCE EIF4B LIMS1 NOP16 LIPT1 OCIAD2 RAB11B DENND2D SEC31A GPRIN3 GIGYF1 ENTPD6 ACTB GCC1 MLH3 ALS2CL RPA2 NAGK SLC41A3 LEPROT PMEPA1 OSBPL3 MCM6 ARHGAP31 EPB41L2 SORL1 COL6A3 GPR35 TLE2 TXNIP CASP3 UBE2L6 MROH1 IL16 JAML EMSY RCHY1 ZNF165 CAPZB UPP1 FKBP8 CXCR4 ZNF473 AMIGO2 RBMS1 RNF126 WDR81 BCS1L CDC42BPB TUBA1A IL7R KATNBL1 HIPK3 SLC40A1 H2AJ RNF19B SLC25A28 SLC9A9 ZDHHC11B RHOT2 HNRNPH3 MXI1 CYP20A1 RBMX ZYX ZNF576 CDC50B KCNQ1 PATJ LAMTOR2 KLF12 TOX2 PHF1 FCF1 EVA1C TRIB2 ROBO3 PGD TAF7 CNN2 HACL2 GPSM3 TACC1 KLHL21 CD52 GYPC UCP2 MZT2A HMGB2 SEPTIN1 HSPA13 ACVR1C ZDHHC2 ARL6 PPP1CA RUFY3 PTGER4 DENND4A BAIAP2L1 TCTN3 MSL3 RGS16 ALG9 ISM1 IRS2 ZFP36L2 DDIT3 ZNF652 GRK2 MSL2 ZDHHC3 AGAP4 ABCE1 YPEL3 TMSB4X ECH1 LIMD2 FOS SLC25A4 IL23A TRIM8 PCNX1 ARL4A TACC3 SNRNP35 PDCD1 SLC24A1 TMOD2 SHKBP1 C2CD4D SAE1 PPP3CA AKR7A3 GCSAM RALA CSGALNACT1 REPS1 RUNX3 GDPD5 ZNF480 MT1E SELL APBB1IP ELMOD2 ARHGEF11 GALM SLC1A2 CDKN1C CALU SOCS2 MAP2K2 RBM42 GALK2 CDC37L1 PDE8A HINT2 SLC15A2 MAF PRXL2A SND1 CCDC167 TESK2 CDC42EP3 MYO16 OPTN PYM1 GPR65 RBM15B MCUB ERC1 NR2C1 RADX KLF5 PCDH9 RAC2 MXD4 SVIP TADA2B NT5C3B SLC25A30 COTL1 GBP3 ZNF10 HUS1 PFN1 SLC25A46 SELENOM FAAP100 CDKN1A C1orf52 ZC3H12A MYL6B EXOG AKR7A2 TPCN1 PRMT7 PTPN4 ID2 ZNF548 IDH2 CTSO PRKD3 HERPUD1 THAP5 ACBD3 BCL2L11 CORO1A TRAPPC1 ACVR1B SLC20A1 MAP3K21 CACUL1 ARCN1 CACNA1I MDH2 ARHGEF9 NELL2 RRM2B SH2D1A SPPL2A CASP7 TLE5 SYNE3 UGP2 FABP5 PRKCD NAP1L4 APH1B ADSL IGFBP4 TAF4B QTRT1 KDM1A PCDH12 YES1 PHLDB2 MAML2 ZNF559 FCMR IRAG2 IQCN NFKBIZ MAN1C1 CEP57L1 TRABD2A ADAMTSL4 NBPF11 TVP23B SMIM14 CD27 NUP35 DYNLT3 GATA3 ELP2 LGALS3 CD83 ST7 TPP1 PLIN2 DDX3X CDKN2AIP ZNF365 ACTR5 CORO1B EEA1 BHLHE40 GOLGA3 DHRS3 CCDC28A NOTCH2 TNIK EPSTI1 BCL2 FGFR2 ZNF367 COA1 ERGIC3 PPP1R7 SYT15 LMNA TIMM13 SPINK2 THG1L NOSIP NUDT13 RHOG NBPF12 MBNL2 SCML1 RNF157 PIN1 KPNA6 MT1F HSD17B4 BBLN PARP1 AHR AK6 CD3G TNFAIP3 RGS1 AKR7L SEPTIN9 NBPF14 PERP RNF212 GBP2 CRISPLD2 TAF3 FICD TXNDC9 RAB27A CLSTN3 DUSP10 AP2S1 VIM RILPL2

Column: elife-70554-supp9.csv--gene
Caption: donors from both cohorts, only 170 (40%) were part of the younger d7 signature (**Source data 5**)  Ageing d7 cTfh vs. d0 gene list
Genes (340): CDC42EP3 C2CD4D PRMT7 ZYX NFKBIZ CACUL1 NUP35 CRISPLD2 PCDH9 AK6 NOTCH2 SPPL2A ACBD3 PCED1A CLSTN3 RHOF ECH1 MROH1 TXNIP FGFR2 CAPZB ACTR5 GBP2 CEP57L1 MXD4 PARP1 ID2 HSD17B4 TOX2 ZNF652 ARCN1 REPS1 DDX3X UBE2L6 TRABD2A PTGER4 H2AJ PDE8A GYPC SEPTIN9 YES1 RILPL2 ZNF559 DENND2D TCTN3 ARL4A PERP FHIT IGFBP4 SLC24A1 CASP3 MBNL2 QTRT1 SLC41A3 AKR7A2 HINT2 ELMOD2 CDC50B TIMM13 MT1E MSL3 ARHGAP31 MCUB ZNF480 CALU CXCR4 IL16 SELENOM TADA2B FCMR RGS1 RNF126 COTL1 SVIP THG1L AMIGO2 C1orf52 RBM42 SLC1A2 GPRIN3 KLF12 NAGK ZNF367 SEC23A RNF19B LIMS1 TNFAIP3 KDM1A MT-ND5 TPCN1 TMOD2 CACNA1I AGAP4 CORO1B IVNS1ABP SAE1 CCDC28A SLC25A46 SH2D1A ZNF10 RASD1 ELP2 NR2C1 AHR TAF7 KLHL21 GATA3 ZDHHC2 SYT15 XBP1 SLC25A4 TAF4B NOP16 SLC25A28 RBMX PTPN4 EMSY RBMS1 FICD ERC1 UPP1 TACC3 HMGB2 TRAPPC1 EXOG AP2S1 RNF157 RUFY3 GCC1 SHKBP1 HERPUD1 GDPD5 IRAG2 CDC42BPB CXCR5 SELL DHRS3 PHF1 DUSP10 MCM6 CDKN1A SLC9A9 LAMTOR2 GBP3 KLF5 CORO1A TESK2 PCDH12 ERGIC3 GPSM3 MYL6B CCDC167 MT-ND6 RCHY1 TLE2 PPP1CA WDR81 EPSTI1 TXNDC9 GSTK1 YPEL3 SMIM14 DENND4A TRIB2 CSGALNACT1 ST7 RNF212 CD3G RRM2B ZNF365 TAF3 RAB11B PPP3CA ACVR1B SEPTIN1 KLHL5 PMEPA1 KIF5C DDIT3 LIMD2 MT-CYB AKR7A3 CASP7 KATNBL1 ADSL ISM1 SEC31A IL23A PYM1 MYO16 PGD GPR35 RAB27A LMNA LGALS3 RGS16 HACL2 PRKD3 MAN1C1 ZDHHC11B SPINK2 SNRNP35 PFN1 COL6A3 CNN2 NOSIP ZC3H12A MXI1 ZNF576 BAIAP2L1 EVA1C PLIN2 FABP5 MT-ND2 SYNE3 ARHGEF11 HNRNPH3 TACC1 RHOT2 SLC20A1 NBPF14 NELL2 DECR1 DYNLT3 ZDHHC3 TMSB4X KCNQ1 ZNF473 RUNX3 PIN1 ALS2CL RHOG SOCS2 MSL2 CD27 TPP1 ALG9 MZT2A TRIM8 OPTN FKBP8 SLC40A1 MT1F SLC25A30 GCSAM VIM COA1 TUBA1A THAP5 APBB1IP RBM15B CDC37L1 MLH3 JAML HSPA13 NUDT13 PPP1R7 CDKN1C TVP23B ARHGEF9 BCL2L11 CTSO CDKN2AIP TOB1 EEA1 FCF1 FAAP100 LEPROT MT-ATP8 IRS2 GLCE CYP20A1 OCIAD2 ARPC1B GIGYF1 ARL6 TLE5 HUS1 IQCN TBC1D32 NBPF12 MDH2 RADX RAC2 UGP2 ABCE1 ROBO3 KPNA6 PHLDB2 BCS1L GOLGA3 ZNF165 NT5C3B RPA2 AKR7L APH1B NAP1L4 OSBPL3 MT-ND4L CD52 LIPT1 IL7R MAML2 IDH2 ACTB NBPF11 FOS SND1 EIF4B GALK2 SCML1 PRXL2A TNIK ENTPD6 SORL1 HIPK3 ACVR1C PCNX1 RALA GALM EPB41L2 TIGIT GPR65 PATJ UQCRC2 BHLHE40 ZNRF3 CD83 ZFP36L2 ADAMTSL4 MAF ZNF548 BBLN PRKCD BCL2 SLC15A2 UCP2 MAP2K2 PDCD1 GRK2

Column: elife-70554-supp5.csv--Unnamed_0
Caption: compared to d0 Tet+ cells across both cohorts (DESeq2 log2FC > 0.5, FDR p-value<0.1, **Source data 1**)  18–36-year-old samples d7 cTfh vs. d0 gene list
Genes (550): GALM LAMTOR2 TNFAIP3 ERN1 PTPN4 SEPTIN6 MGAT4A CDKN1A UQCRHL TNIK CCL5 ABCB1 TAF10 PTPN22 SOCS2 CDKN2A PHTF1 DNPH1 IVNS1ABP POLR1C ZBTB21 SAE1 RHOQ FYB1 NHSL2 ASB2 RHOT2 IRAG2 DDX19B SELENOH LMNA HMGB3 ARCN1 ARL4A NUSAP1 ABCE1 HLA-DQB2 COX6B1 JAML SMIM7 ZCRB1 SMAD7 LIMS1 PSMB9 TCF25 NQO1 ARPC4 PHLDB1 MRPL54 TRAPPC6A ARHGAP26 F2R ARPC1B PTPRJ ZNF250 SFXN1 ANXA1 THAP11 NBPF10 SETD2 NDUFA11 DENND10 RNF167 FIBP TRIM8 HINT2 IL4I1 GCA MARCHF9 ISG15 DYNLT3 HDIP1 HINT1 DPP4 PHLDA2 CD5 LIMS3 ZNF831 ATP6V1A GMFG NDUFS6 CD3D TGIF1 EFHC2 HMGCS1 C1orf162 ITGAE VIM H1-2 GATD3 TCF7 MTERF4 SET RGS16 AP2M1 ATP5MJ ZC3H12A DYNC2H1 CD28 AGMAT HIPK1 FOXP1 PALS2 EIF4E2 NAB1 JUN TPP2 LAGE3 ZNF438 N4BP1 PASK PLAC8 NFKBIA NSG1 AIM2 CTLA4 DDIT3 AMPD2 IL32 RPAP2 UQCR10 ITGA5 TUBB2A SP140 ITM2A NICOL1 COX5A GLUL WDFY2 TAMALIN BCL2L11 RNF157 JADE1 TMEM140 SH3KBP1 DMTN ARPC3 BTN3A3 PLP2 ENO2 DENND2D TUT7 RALY PRDX5 IL21 RGS10 GADD45B ATP5PO NDUFA12 FKBP1C TMSB4X DHRS3 DENND3 SCP2 ARF5 XBP1 CDC50B MARCKSL1 TMEM223 TMSB10 PDE4B IFNGR1 RASGEF1B TWF2 IL23A ARHGAP25 PRXL2C HPCAL4 ZNF365 FXYD7 NDUFC2 ADRB2 DYNLT2B COPS9 HSP90B1 NOTCH2NLA TSPAN14 BCL2 NIBAN1 PDZD4 CLK4 NAGK ANXA2 SEMA4A WNT7A GPSM3 DNAJB9 CTNNAL1 PLCB1 PHLDA1 RAC2 PTGER4 ELOB NBPF14 DDX21 HMGB2 AXIN2 MT1F GBP2 DUSP1 GIMAP4 CRIP2 FIS1 ZDHHC11B EPSTI1 TENT5A SERPINB6 FASTKD2 TXNIP THOC7 ZNF652 SELL TRIB2 FER MAF TMCC3 CFH IL5RA APLP2 GID8 EMP1 NBPF19 RNF19A TSPYL1 NPIPB4 SLC25A35 UQCRQ MFSD2A CD6 STAT4 DUSP5 CYCS MAL NDUFB9 CALR CD27 NINJ1 RBBP4 IL18R1 ADH5 PPFIBP2 PPP1R18 HNRNPA0 CACYBP IFNGR2 KLHDC3 CDC25B NFKB2 CTSW DUSP4 PET100 IER5 LIMD2 PAG1 SLBP DBI MYADM GAS7 SMAD1 PLIN2 CD3G POMP CYSLTR1 CDC42EP3 SQSTM1 CMTM7 BHLHE40 FCMR TNFRSF10B NDUFB10 LONRF3 MRPS34 ZNF506 GRPEL2 TBC1D4 MSL3 PARP1 ZSCAN18 SUMO1 C1orf122 TMED9 PNP HERPUD1 IFT20 RNF2 TIGIT YARS1 CASP4 PRKD3 TOP2A PGGHG MZT2A SEM1 MRPL23 GPRASP1 SEPTIN9 FKBP1A EIF2A PSME2 CCDC69 LTB METRNL BFAR ARRB1 ZNF10 SERF2 SBF2 TMEM160 ANKRD28 ZBTB32 DGCR6L PPM1M NDUFB7 TALDO1 NR1D2 CPSF6 IRS2 GK CTSH NAP1L4 NOP10 TMEM273 ADAM8 METTL1 RHEB DNAJC15 TUBE1 ARPC2 OAT RSBN1 APOLD1 OCIAD2 TAFA1 NGDN NDUFB1 IDS SFT2D1 HCFC1R1 CAPN2 AP2S1 PDCD1 KLF10 CASP3 BLMH SNAPC1 SRSF7 WSB2 IFT70B DECR1 MT1E OGT TUBA1C FOS RPL3 PPP1R7 CALM3 LAP3 CORO1B MYL6B UCP2 ISM1 RAB27A SYPL1 ZPR1 TMEM256 SEC11A RBMS1 JAK3 RAMACL CSGALNACT1 NOSIP PPP4C CHCHD5 EVI2B UBE2D1 SLC2A1 RARA HDDC2 SLC25A46 PSMB8 FGFR2 YWHAB TRPS1 PPP1R15A NELL2 ASPH OPTN NME4 RPS24 GSTK1 TRABD2A AFF2 PCBP3 UBE2L6 IL7R NR1H2 PATJ ATP5ME PWWP2B HPGD UQCRC2 STX3 ID2 SLC40A1 MXD4 TINF2 CFHR1 GYPC ETHE1 CD52 SYTL3 SBDS MB21D2 CD38 MRPL10 CAPZB CCDC28A FABP5 APOBEC3C CD83 ARAP2 SNRNP35 MT2A PHF1 DSE EIF4A2 SUSD3 TPPP COTL1 SH2D1A CXCR4 CNN2 DCP2 PSME1 AHNAK TRAPPC1 RILPL2 ATP5F1E UBE2H EAPP VAMP5 LAPTM5 PPP1CC CFDP1 ADSL TOB1 FAAP20 PPP1CA CCM2 HIGD2A RGCC KIF5C PYHIN1 RASGEF1A NGRN BMI1 TXN2 ANP32B CCDC71L IFITM1 LYAR TACC3 SSNA1 IFI16 NMB LRAT MANF TOX2 ECH1 TPD52 MDH2 THAP4 KIFC2 SEPTIN1 SERINC5 NEDD4L EPS8 POLR2K ICOS TSC22D3 WDR26 ARHGDIB PLEKHA1 NDUFB3 SVIP RAB11B P4HA1 PDE8A FHIP2A SAFB2 SVIL PGLS PSMB3 TUBB2B ZFP36 IL2RA SPART MBNL2 COX6C PSMA4 APBB1IP MARCHF2 DUSP8 BBLN RGS1 NABP2 ZFP36L2 ATP5F1D PAK1IP1 ZNF165 UQCRH LBR SPTY2D1 SLC25A4 MCUB CCR6 FKBP11 INTS6 BST2 SELENOM ZNHIT1 H2AZ2 WHRN SGK1 ERF PDCL3 YPEL3 YWHAE ANKRD39 ATP6V0A4 MCM6 SEMA4C HMGA1 CARHSP1 PAIP2 NXT1 PFN1 PRDX2 ATP5PF WDR47 MAP3K6 MGST3 NUDT4B UPP1 SCML1 FGF22 ZDHHC11 ELMO1 CRY1 TIMM13

Column: elife-70554-supp5.csv--gene
Caption: compared to d0 Tet+ cells across both cohorts (DESeq2 log2FC > 0.5, FDR p-value<0.1, **Source data 1**)  18–36-year-old samples d7 cTfh vs. d0 gene list
Genes (551): MANF ZNF165 DECR1 CFH UCP2 CSGALNACT1 LRAT NDUFA11 IDS DDX21 SPART THAP11 DCP2 NAB1 PLP2 CDKN1A PSME2 IL7R DDX19B ID2 CD3D CACYBP LIMD2 EPS8 SERF2 VAMP5 BHLHE40 MFSD2A SQSTM1 SVIP TRIM8 PCBP3 CFDP1 ARL4A MT-ND3 TRABD2A GID8 CCL5 MTERF4 ATP5ME METRNL TUT7 RPS24 TMEM140 HMGB3 CARHSP1 NDUFB3 NDUFB10 CD28 ZDHHC11 SNAPC1 SSNA1 HINT2 PRKD3 PHLDB1 GAS7 TPD52 TPPP YARS1 SRSF7 TRAPPC6A NR1D2 ELOB DGCR6L PAIP2 ZNF438 SPTY2D1 MYADM UQCR10 NABP2 FIBP HIGD2A POMP AHNAK RALY PTPRJ TMSB10 NQO1 ARCN1 GK PASK NR1H2 MT-CYB OGT JAK3 CD6 IL18R1 ISM1 NOP10 BST2 TENT5A IL5RA HPCAL4 TUBB2A SEC11A HMGA1 MSL3 NEDD4L PTPN4 SELL IRS2 TMEM223 ZDHHC11B CYCS PLEKHA1 SLC25A46 TACC3 PPP1R15A TUBA1C CD3G PSME1 CHCHD5 ARPC2 PGLS STX3 MT-ATP8 C1orf162 HNRNPA0 APOBEC3C TSPYL1 HMGCS1 EIF4E2 CCR6 CD5 TUBB2B CASP3 NDUFC2 NAGK SELENOH SLC40A1 SUSD3 DYNLT2B HSP90B1 ZBTB21 RNF19A EAPP SLBP ZSCAN18 TOX2 PFN1 MGAT4A ZCRB1 ERF AP2S1 ABCE1 ZNF10 ZNF250 ARF5 FABP5 MDH2 POLR2K JUN LIMS3 MAF SH3KBP1 RGS1 NME4 IFNGR1 CTLA4 OCIAD2 NAP1L4 NBPF14 IL2RA ARPC1B FGF22 IER5 FOS CD83 FXYD7 ARAP2 PSMB8 BBLN DUSP5 SEMA4C SETD2 HPGD COX6C NDUFB7 CALR ADRB2 MT-ATP6 H2AZ2 FASTKD2 ARHGDIB PSMB9 EFHC2 PPP1R7 ITM2A WNT7A LYAR NMB POLR1C ADH5 CCDC28A ELMO1 APBB1IP CDC25B CNN2 PSMB3 PSMA4 NDUFB1 MRPL10 CDKN2A UBE2L6 SP140 PDZD4 TXN2 WDR47 PLAC8 LAGE3 DENND2D MZT2A TPP2 TWF2 PHTF1 TSPAN14 SVIL TSC22D3 MXD4 CRY1 ZNF652 LIMS1 ADSL NFKBIA ZNF365 WDFY2 CPSF6 DNAJC15 MT1F ETHE1 PWWP2B EMP1 SLC25A35 COX6B1 HERPUD1 WDR26 HCFC1R1 OAT SERINC5 SBDS GSTK1 ECH1 YPEL3 ZFP36 NICOL1 DUSP1 RASGEF1A PHF1 ZNF506 ANXA1 TRAPPC1 EIF4A2 GRPEL2 RAMACL NIBAN1 RGS16 RNF167 DMTN DUSP8 TMSB4X CAPZB FIS1 RHOQ MT-ND2 SGK1 SFT2D1 WSB2 ERN1 TINF2 TMCC3 ATP5F1E TNFRSF10B TMEM256 BMI1 TNFAIP3 BLMH JADE1 HDIP1 LONRF3 NDUFA12 ARPC3 SEMA4A IL23A CCDC71L ZC3H12A NXT1 PPP1R18 MRPL23 MAP3K6 PNP P4HA1 FGFR2 MCM6 NFKB2 RAC2 NELL2 ANKRD28 ZNF831 TALDO1 CCDC69 NCOR2 PPP4C KLF10 FHIP2A COTL1 CRIP2 METTL1 RARA CD27 SET PLIN2 PET100 DENND3 CDC42EP3 LAPTM5 HDDC2 TCF7 ENO2 NSG1 RHEB NUDT4B RGCC IFT20 N4BP1 HMGB2 SELENOM BTN3A3 GLUL XBP1 TBC1D4 ABCB1 SUMO1 UBE2D1 THOC7 MT-ND5 ADAM8 THAP4 GALM RHOT2 GMFG MB21D2 CFHR1 INTS6 ATP6V1A LAMTOR2 SNRNP35 MCUB LTB IL21 LMNA CCM2 MGST3 ARHGAP25 PARP1 ITGAE CORO1B FER PHLDA1 FCMR YWHAE MT2A ARHGAP26 DNAJB9 BFAR OPTN SAFB2 ATP5PF TMEM273 UQCRC2 PAG1 H1-2 MRPL54 IFI16 VIM DUSP4 NHSL2 PGGHG COX5A NOSIP RPAP2 ISG15 PTPN22 PPFIBP2 SERPINB6 AIM2 GPSM3 ASB2 IFITM1 PRDX2 COPS9 RASGEF1B HLA-DQB2 FKBP1A GYPC UQCRH C1orf122 FKBP1C FKBP11 PRDX5 MRPS34 FOXP1 CTSH RILPL2 WHRN DPP4 CD52 GCA STAT4 PYHIN1 NDUFB9 IL4I1 DNPH1 BCL2L11 TAMALIN CXCR4 SBF2 UPP1 MARCKSL1 DBI ZPR1 RBBP4 ANP32B KLHDC3 CYSLTR1 ATP6V0A4 PDE8A IVNS1ABP CDC50B ARPC4 MBNL2 TRIB2 AGMAT RBMS1 SMAD1 TNIK SH2D1A DSE SFXN1 MT-ND6 MYL6B FAAP20 SAE1 RGS10 RNF2 SYPL1 ITGA5 F2R GPRASP1 NDUFS6 TUBE1 DHRS3 SCP2 AP2M1 TMED9 PHLDA2 PPP1CC APOLD1 CMTM7 TAFA1 ANXA2 PDCL3 TOB1 HINT1 DYNC2H1 DDIT3 KIF5C AXIN2 UBE2H IRAG2 YWHAB ASPH SOCS2 APLP2 IFNGR2 ANKRD39 RAB11B TXNIP TAF10 ZBTB32 RAB27A SYTL3 RNF157 SMIM7 NPIPB4 UQCRQ LBR GBP2 TGIF1 TRPS1 HIPK1 GIMAP4 JAML SLC2A1 SMAD7 MT-ND4 CALM3 NBPF10 ZNHIT1 CLK4 ATP5MJ DENND10 ATP5F1D TCF25 CTNNAL1 DYNLT3 PAK1IP1 NINJ1 NBPF19 SLC25A4 LAP3 KIFC2 CD38 EIF2A PPP1CA UQCRHL IL32 RSBN1 MT-ND4L BCL2 FYB1 GATD3 NGDN TIGIT ZFP36L2 RPL3 TOP2A MT1E TMEM160 AMPD2 PDCD1 PRXL2C ICOS CTSW PDE4B SCML1 NUSAP1 CASP4 EPSTI1 AFF2 NGRN PPM1M PTGER4 PATJ EVI2B TIMM13 MAL ARRB1 GADD45B ATP5PO CAPN2 PLCB1
